Paper: PMC11626884
Source: Rummagene, which extracts columns of genes from supplementary tables. Genes are given as human symbols even where the study used another organism, and not in the table's order.

Column: IJA-68-937.nxml-Table_2-Genes_inhibiting_pain
Genes (6): GCH1, OPRM1, CACNA2D3, MC1R, COMT, TRPV1

Column: IJA-68-937.nxml-Table_2-Genes_modulating_analgesic_effect
Genes (5): COMT, CYP2D6, MC1R, OPRM1, ABCB1
